Gene lists read by software from the paper's tables and supplementary files (Rummagene). Names were converted to human gene symbols, whatever the organism studied; row order is not kept.

Genes (1047): ECE2, CXCL12, GNAQ, CTSH, RNF135, SLC35G2, STON1, MTERF1, LIPT1, TMEM63B, PROS1, IL32, GOLT1B, PLD6, PLEKHA4, PDE6D, DR1, AP1M1, PLPP4, PSMD1, RCN3, TPST2, SNX11, OR51E1, RAB36, ZRSR2, TMEM138, APLF, SLCO3A1, SLFN12, GLIPR1, RFC4, P3H1, CD109, NT5E, MRPL55, DGKH, OASL, GLMP, TNFRSF11B, TUBB2B, ANXA8L1, IGFBP7, AKR1A1, ELP3, OLFML2B, ZMIZ1, SEL1L3, ALDH4A1, APOBEC3F, DGKI, IL7, HERC1, TMTC4, MCM3, PCED1A, ANGEL2, SIN3A, DRAM1, FER, TRIM16, KIF1C, PTPN12, KLHL27, CCNA1, CTSZ, MDFIC, EPS15L1, AGA, TSPAN2, CTSS, LYPD6B, GNG11, NSL1, MAP3K20, ALKBH4, ETV1, CSF3, IL17RA, B3GLCT, APOL1, NUCB2, PDGFD, HSPB8, TPCN1, COQ2, MFAP4, KCNQ5, ELOA, PPIC, TTC39C, COL6A2, TRIM5, C1RL, NOTCH2, TENM2, RPP30, RGCC, C3, CAB39L, MCUB, WIPI1, AHNAK2, AUTS2, ANAPC13, RPN1, SLC33A1, TMEM260, PON2, DYNLT3, GPR176, GFRA1, MAX, WASHC5, TMEM179B, TRAF3, UCHL1, PIK3IP1, F3, PDIK1L, ITGAV, BMP4, GLIPR2, ENTPD7, MSC, DHX8, HSD17B7, RNF214, MCOLN3, TMEM109, TRAF1, SLC49A3, MRTFB, SH3BP2, MCTP2, MAN2B1, RNF121, CSDC2, COL3A1, CASP8AP2, FILIP1L, AHRR, GDF5, MCOLN2, CASP2, CRLS1, MIB1, BHMT2, PLK2, NARS2, BBS12, P4HA3, TRANK1, ACSL4, CERCAM, NT5DC3, CEP350, LBH, MFGE8, ADCY6, NOTCH1, SCN4B, DHPS, RNF185, ANKRA2, PHF5A, CDC25B, PCSK7, LIMS1, NAT1, ZNF439, ACKR4, DMXL2, PTX3, RGS12, C12orf75, LOXL2, RNASEL, B4GALT4, ST6GALNAC2, LRRC8D, SEMA4C, CLBA1, BBIP1, YIPF3, SLC66A2, PTGES, SMAD4, ADGRA3, KCNT2, REEP3, UBE2W, TLR4, C11orf96, DNAJC24, BMAL2, LPCAT2, PARP8, FIBIN, CHEK2, IFIH1, RASGRP1, ENPP4, HNMT, CBR3, RETSAT, RNF24, GOLM2, PLBD1, DTYMK, ORC3, NCEH1, UBQLN2, SCUBE3, AP1S3, BBS4, C11orf24, SERPINA1, HS1BP3, VANGL1, DDX28, COL4A1, KLF7, SAMD9, SCG5, APPL2, DPF3, IL1R1, PIGV, STAT2, RAB18, IQCE, ANK3, LMF2, OAS1, GFPT1, CHI3L2, BAIAP2L1, SOAT1, TNIP2, PDLIM7, MBD4, BTN3A3, NCAPH2, NAA40, TUBGCP3, PARP11, AGTRAP, ATL2, ZSCAN29, ZNF473, OSGIN2, ENTPD5, MISO1, TMEM164, ARHGEF28, ALPK2, WDR53, LYN, CDC42EP4, PRRG4, OAZ3, SLC51A, PRMT9, SCYL3, CLCC1, NEDD4, INPP5K, CASP4, ARMC2, FKTN, ZNF563, GBP3, DKK3, MALL, STEEP1, ACOT9, TMEM200A, EFR3A, FN1, TSPAN15, KCTD16, SPPL2A, CD276, JAG1, SHC3, LIMD2, IL17RB, CENPQ, SH3PXD2A, LCA5, TRIM35, SCLT1, KATNAL1, MPHOSPH9, AREL1, NCOA6, DPY19L4, RHOG, GPX8, C1QTNF7, LDLRAP1, TMEM42, ZDHHC9, TNFRSF10B, TULP3, SCAF4, GCH1, LACC1, TNC, GLIS1, DPP3, ZBTB47, TMEM17, TRAM2, SLC7A2, CHMP1A, PLPP2, CSTF1, SUSD2, MCCC1, ZBTB24, ECM1, CLCF1, ARFGAP2, CAPG, C12orf43, BAMBI, MAP3K5, IFT56, OGA, TNFAIP6, RRAGB, LHFPL2, CPVL, PLA2G15, PTPN3, RECQL, BNC2, HEATR1, RNGTT, TUBGCP6, ZBTB5, C5orf46, SMC6, NMI, PWP1, KCNMB4, CES2, CLDN12, STMN2, PLA2R1, ZNF436, ZNF24, DNAI3, RNF130, NOM1, HMGXB4, PLXNB1, TTLL1, KEAP1, ABCB9, CCDC68, UFD1, BNC1, DSE, TAGLN3, SELE, ARMH4, SNX12, ESYT2, EDN3, COLGALT1, PARP4, CNN1, SCRN3, UBXN8, NID1, RABGGTA, NPHP3, PLAC9, MVP, TNFAIP8, SLC40A1, ZNF267, MAP3K7, ANXA3, MFAP2, MAP1B, HACE1, TPK1, ZNF765, APC, FHIP1B, RTCA, MANBAL, EML1, ARL6IP6, ZNF529, NRP2, PUS10, GCNT1, RAB27A, KLHL36, MICAL1, ZNF671, ANO10, NTAN1, SPCS2, ZNF594, ITIH5, TCP11L1, MYO1D, VIT, CASP3, ETV4, ARSA, DNMBP, PARP14, GM2A, PDGFRA, TACSTD2, VRK2, ELK1, STAMBPL1, ICA1L, MYO6, SH3TC1, FAH, NR3C1, LIG3, AP4S1, PLCG1, TRADD, MIOS, HECTD3, PIEZO1, OSCP1, SDF4, SCCPDH, FUT8, PXDN, TMEM52B, ARHGEF10L, GSAP, LRRC34, XXYLT1, P3H2, GPCPD1, FYN, CEP112, QKI, ZNF605, F2RL2, CD9, DUSP11, XAF1, RABEPK, RAD18, TLR2, FBXW2, CDKN2A, PLIN2, L3MBTL3, RHOBTB2, PHF11, MOXD1, SH3GL1, CERS6, SH3PXD2B, TXNRD2, SAMD5, RTL6, KREMEN1, SLC7A11, TMED5, PARP9, CMTM3, AMPD3, RNASEH2B, ZMYM2, ERP44, ANGPT1, SP110, MACROH2A2, EPS8, SLC16A7, CCDC157, ZBTB8A, TBC1D13, FGD4, VCAM1, PKP2, FXYD5, PPP2R2B, KRT7, ME1, TBC1D9, HSD17B11, MBTPS1, MPZL2, TMEM128, SFN, PKD2, TLE1, CLIC6, USP24, DTX3, SPRYD7, PRDM15, CFAP91, PPIH, NEMP1, ODAPH, ADAMTS6, PLEKHG3, DHRSX, HMBS, TLR3, PRKX, IL4R, ZNF660, FASTKD3, FAM161B, ITGA11, PXMP4, KYAT3, CD55, NFX1, CYBC1, CPOX, ALDH1A3, IRF6, MEAK7, PLBD2, HLX, PMS1, AKAP8L, AOX1, REEP5, TMEM161A, LPGAT1, SGSH, FLII, CADM3, NMB, RASA3, OSGEP, ASB7, SLC35E3, DSP, EIF4E3, DLST, MEDAG, ALG6, WFDC2, TNFRSF21, SYT14, TMEM154, DIMT1, MPG, GIT2, TMEM51, GPR137B, IFI27, FAIM, DHCR7, EGFL6, RSAD2, MX2, AAR2, TSEN54, CPM, KLHL13, ITGB1BP1, LOX, ZNF829, DMRTA1, ECT2, FCHO2, MCM6, SLC17A5, OR51E2, SERPINH1, C1orf52, VMP1, SS18L1, NOPCHAP1, MED11, COL1A1, HECW2, DLC1, DZIP3, GALNT18, WNT5A, DTX3L, PAPSS2, RHEB, ADPGK, RWDD2A, SACS, ZNF107, TGFB1I1, TBC1D8, TGIF2, GRP, SBSPON, BTAF1, ZFYVE27, CNST, LAMC2, IL1B, SH2B3, FLVCR1, SYNJ2BP, KDM5B, ZFP30, POLG, RPA1, APBA3, DAPK3, KIF1B, PTGFRN, F5, TOPBP1, HIVEP2, DEPP1, TRAF7, C1R, BRD10, IRAK4, GALNT5, PDE8A, APCDD1L, DDX60, E2F7, FAM174A, BMF, PNMA2, RFTN2, AMPH, DCAF7, FLVCR2, NOL8, MRPL37, ERAP1, ZBTB45, ABTB3, GNPNAT1, BMERB1, RAB27B, C5orf22, TLR1, CDKL5, FKBP7, NUDCD1, TRIM32, SUGCT, COL5A1, ZNF880, OAS3, SEC23IP, TP53I11, KLHL24, SLC66A3, RAB31, HERC6, ATP11C, PLAAT4, MALT1, C2CD2, COPS7B, ABCC4, SEPSECS, STARD3NL, ARID5A, SAA1, BAP1, QSOX1, ALDH18A1, TENM3, SLC49A4, FUCA1, MRM3, C3orf70, SNX16, BROX, THY1, TRIM59, E2F3, VPS18, FLT1, APEX2, PLTP, PHLDA2, COG1, ADAMTS12, C1orf74, TTC38, CMTM4, ABL2, ITGA5, ARSD, CDC42EP1, LAMB3, MAPK10, RHBDF1, NRCAM, ZNF365, NAGA, PRSS12, PEX11A, FICD, MRC2, SDC3, ATG12, HFE, PISD, TRIM47, KDSR, DTX2, GYPC, NAP1L3, AIFM2, ZFP90, EDA2R, RNF25, DPYD, BST1, DOCK7, ZNF665, KRAS, APOOL, ACOT13, MAFG, CLSTN3, FAM228B, TECPR2, TBL1X, BTN3A1, RIPK2, SNX7, SASS6, CD44, ROR1, TTC21B, SNAP47, GNG2, NACC2, ZEB2, CALHM2, VSIG10, MANEA, SPATA18, GPR180, RAP1GAP2, SH3BP5L, TMEM171, KITLG, ME2, FBXW5, KDM4A, BMP6, MCRS1, LGALS3, TGFBRAP1, FAM114A2, YIF1A, ZDHHC24, WRAP73, RNPEP, ARRDC1, CYP24A1, TM7SF3, UTY, PIK3CD, VPS36, GREB1L, COG7, SEZ6L2, NRDE2, ZNF469, SYTL2, TEFM, METAP1, IFI44, CCDC14, PHAF1, F2RL1, TRMU, INTS2, ZNF860, HRH1, RAMP1, USP40, PDIA5, IFNAR2, RNFT1, GMPPA, LDAH, RCN1, DCDC2, PPP3CC, SKAP2, PLAU, ZNF649, WWC3, EXOC6B, CUTC, SRD5A3, RBM45, KLHL12, ZNF408, SLC39A8, CAMKK2, CPXM1, SPICE1, BOC, ZNF300, ERAP2, ENC1, PLOD2, MTPAP, RPP25L, ITGB2, PAK1, KLHL15, RHCG, COL16A1, SH3YL1, LYST, SPINT1, METTL22, RFX2, COL6A1, AKAP12, ZNF485, MAP1LC3A, GABPB2, MMAA, CLCN3, VPS13C, EHD2, KLHDC2, MTMR2, MTCL2, CIMAP3, FOXN3, NAV3, ST3GAL2, RFC3, PEDS1, CXCL1, RXYLT1, MBP, PEX11G, PRTFDC1, MTURN, FAS, INTS5, CAVIN3, PHF20L1, IFI35, EML2, PARP12, SLC75A1, INHBA, CSF1, LRIG2, BDNF, CACNA1C, PML, RALGPS2, IFT80, CIB1, CCND2, STK39, GLB1L, SOCS2, TMEM44, GPC3, F2R, MVD, MGAT4B, THBS2, TMEM250, PLEKHG4, KIF13B, MMP2, ITGB4, LAPTM4B, GORASP2, HTATIP2, ADPRS, SLC39A10, FAP, RNF31, H1-0, ULK2, TGM2, IKBIP, STMP1, FBXO4, FOXJ3, FAM114A1, FAM171A1, ZNF287, APOL6, USP25, KDELR1, ODR4, BIN1, CDR2, GAREM1, RNF144A, LMAN1, AGPAT2, ANKS6, GGT5, BRAP, GINS3, HMCN1, ALDH1B1, OCIAD2, SZT2, KIF2A, ST6GALNAC4, CACNB4, CASP6, ARHGEF12, CARD16, LCORL, LNPEP, RNF144B, CDIPT, PTHLH, CYB5R3, STX12, PTPN4, OAS2, SLC38A9, OSMR, TRIM4, RELB, ST3GAL5, BMP1, BPNT1, MTG2, CMBL, GMEB1, NSG1, SOD2, EDC4, EPSTI1, ABCC3, ZCCHC24, STAT6, DCP2, PGAP2, LTBP2, ZNF416, FAM193B, TNFAIP2, CCL20, AP3S1, TIA1, PJA1, KDELR2, VGLL3, ZFAND6, ZBTB43, EPS15, ZFP64, IL24, CERS4, FBXO21, FAM220A, YIPF4, CMPK2, SPDL1, MT1G, WDR24, SLC1A5, ABCA1, GBP1, IL27RA, WDFY1, SFXN3, BST2, SLC30A4, AGXT, COL4A2, FBN1, YJU2, TOLLIP, HSD17B2, CXCL5, CORO1B, KPNA1, KIF7, ST3GAL4, MGAT5, ZBTB41, NLN, MPST, LARP4, POGLUT3, MEGF6, MYBPC2, TP53I13, CYP27A1, PPP1R21, SWAP70, SELENBP1, SNRNP200, DBR1, DNAJB12, MDGA1, CYBA, COMMD7, TNFRSF9, PGM2, PLEK2, CASP1, LAMC1, DNMT3A, SREBF2, CTHRC1, MDM2, AGFG2, SRGN, ALDH3A1, ZNF641, SLC44A1, DNAJA3, ITPR2, CCDC71, PHLDB2, ANXA4, NEB, DEPDC7, IL15, ADARB1, ZNF708, MARVELD1, GBP2, DSTYK
Column: cornea-45-196-s004.xlsx-1076_downregulated_DEGs-gene_name

Genes (1236): SCN4B, TTC39C, SHC3, FLVCR2, AIFM2, MYO6, DSE, NEMP1, OSMR, FAM161B, AHNAK2, FOXJ3, RGS7BP, COPS7B, SEC31B, FAH, AIFM3, IFI35, FRMD4A, EGFL6, ZNF385D, LDAH, NTAN1, LTBP2, YJU2, GINS3, EML1, NRP2, HECTD3, TLE1, EDNRA, PLA2G15, ZBTB41, TRERF1, MTSS1, SFN, MCOLN3, USP6, MIB1, HIVEP2, MCOLN2, NPHP3, C1orf74, MSC, OAS1, KPNA1, ELP3, ZNF665, MMP2, WRAP73, NDRG2, SLCO3A1, AKAP12, APEX2, ZFP36, IL1B, SNX11, IL7, HMCN1, GNPNAT1, SOX15, TLR1, PLBD2, TRIM16, MEAK7, ARL10, STAMBPL1, PDLIM7, PEX11G, C12orf43, PML, NEFM, SBSPON, TNFAIP8, RBM45, GPC3, TSPAN15, MANBAL, AP3S1, MTG2, BNC1, DR1, AP4S1, CERS6, DGKH, KLHL15, MFAP2, LOX, ANKRA2, RAMP1, ADAMTS6, RASGRP1, EXOC6B, LGALS3, CYBC1, TRIM35, ZNF765, NAGA, CD9, CASP1, PTGES, AKAP8L, PDK4, CLCN3, DKK3, TOMM40L, MPHOSPH9, DTX3, EYA2, CHST6, MDGA1, RAB27A, OSGEP, RNGTT, SFXN3, CXCL1, OR51E2, C1RL, SCCPDH, ARHGEF28, GIT2, RAD52, VRK2, SH3BP2, GBP1, SPRYD7, CDC25B, CA3, ACOT13, APPL2, AQP1, EML2, LRRC8D, PPP1R21, SMC6, GOLT1A, AREL1, CAVIN3, GLIPR1, BMP6, CYP24A1, TTC38, ALDH1A3, PLD6, DNMBP, VGLL3, VCAM1, ZNF594, IFI27, CTSS, PHF20L1, MRAP2, ANXA6, ATP6V0A1, NAT1, C1orf21, CSDC2, TPCN1, WDR24, HMBS, WIPI1, ITGA11, PDE6D, HRH1, SLC7A11, EDN3, HS1BP3, HMGXB4, ADPRS, FOSB, LMF2, FAM171A1, PRMT9, MCM3, GYPC, WDFY1, CERCAM, NAP1L3, MOXD1, TMEM260, NCAPH2, SLC51A, COL3A1, EPHX2, HTATIP2, KYAT3, RFC3, ABCB9, ACOT9, PTGFRN, CLSTN3, CAB39L, SLC1A5, NMNAT2, RNF144A, GOLT1B, UBXN8, FICD, C5orf46, SH2B3, UFD1, ETNPPL, COMMD7, MRTFB, CEP350, C2CD5, RGS12, LBH, DDX60, GALNT18, ST3GAL5, SEL1L3, GPR180, ALDH4A1, TLR4, ALDH3A1, GLB1L, MTERF1, MFAP4, TM7SF3, P3H1, MTMR2, STAT2, TGM2, NAV3, ALDOC, KIF7, SUGCT, BROX, ADPGK, RAB18, SLC66A3, CPOX, EIF4E3, RPP25L, IFI44, CYP27A1, REEP3, CASP2, RNF214, CD55, F2RL2, DLST, CDIPT, RFTN2, PCED1A, RTCA, NUCB2, RAP1GAP, USP40, INTS5, ALG6, COL6A2, RFX2, AKR1A1, PARP8, BMF, EDN1, APOOL, SH3PXD2B, KLHL36, MFGE8, E2F3, RTL6, CCNA1, SEZ6L2, ARSA, NOM1, HSPA6, SPICE1, FBXW2, SEMA3E, DNAJB12, ZDHHC9, DNMT3A, ANK2, ANGEL2, CRLS1, PARP9, SUSD2, FER, LAMB3, FGF9, TMEM154, ELOA, P4HA3, IRF6, DHPS, HNMT, KATNAL1, STEEP1, MRPL55, PCDH7, AP1M1, BAP1, DCLRE1A, ZNF563, CKB, QSOX1, KCTD16, IL15, SH3YL1, SDF4, MED31, CMTM4, TMED5, EFR3A, CFAP91, ITIH5, SAA1, TMTC4, PMS1, NCEH1, ABTB3, METTL22, ARL14, CNN1, SLC39A8, PLA2R1, OSGIN2, ARID5A, PLEKHG3, DGKI, GDF5, F2R, FOS, LNPEP, IFIH1, C1orf52, CXCL12, AHRR, IL17RB, TECPR2, PRDM15, LAPTM4B, CMPK2, TMEM250, ZRSR2, AFAP1L2, REEP5, PTPN3, LYST, PJA1, BTN3A1, EHD2, HERC1, AGFG2, KEAP1, GSAP, ADCYAP1R1, MTCL2, UBE2W, DCLRE1B, ZNF708, MAPK10, DPYD, SELE, PUS10, RAB30, C5orf22, SPATA18, PDGFRA, WFDC2, BMERB1, TBC1D8, CYB5R3, NOVA1, COG1, FGD4, LCORL, BRD10, GGT5, APC, LIPT1, ZNF436, EPHB1, FBP1, CPAMD8, GRK4, RPP30, PFKFB4, GPX3, ZFP90, ZBTB45, APOBEC3F, AOX1, TMEM128, SEMA6D, HAGHL, GAREM1, CAMKK2, PRRG4, AJAP1, EDC4, CMTM3, DMRTA1, PLOD2, COL6A1, CADM3, KIF1C, FAIM, FYN, TAGLN3, CDC42EP4, NR4A2, ATP11C, BAIAP2L1, ERAP2, FAM228B, PEX11A, CCND2, BBS4, CTHRC1, EEF1AKMT3, EPS8, MAGI1, FXYD5, DNAJA3, COL5A1, SYTL2, TLR3, ALDH1A2, ASB7, HSD17B2, FIBIN, ZNF365, GPX8, ANGPT1, SPCS2, NMNAT1, SH3PXD2A, DYNLT3, KCNQ5, RNFT1, PRKX, NOG, GLIPR2, ALPK2, PIEZO1, BNC2, AMPH, NT5E, GNG11, RSAD2, ZNF829, EPS15L1, CA10, CEND1, REEP2, TNFAIP6, GAL3ST3, NFX1, MGAT5, AP1S3, OGA, CMBL, DRAM1, ERAP1, CHEK2, VIT, CD276, ZNF485, MAP3K5, SNCA, RNF25, PPP2R2B, PARP14, INPP4B, MT1G, BST1, CACNA1C, APLP1, ADAMTS12, TPK1, PLEKHG4, SLC33A1, PHAF1, MMAA, CASP3, ENO3, KRT7, DUSP11, TNFRSF9, SNRNP200, DMXL2, NUAK2, ANKS6, EPB41L1, CELSR3, ABCA3, IL27RA, MEGF6, DNAH17, LCA5, TRIM47, LOXL2, BMAL2, MAP1B, MRC2, PHLDB2, PHLDA2, CYBA, ZFP64, OGT, TOPBP1, BMP4, TMEM109, SCYL3, CACNB4, TLR2, BRAP, TENT5B, TMEM164, RHEB, CBR3, CLCC1, PIK3CD, ZNF860, ZBTB8A, FASTKD3, SAMD9, TNC, DEPP1, TTC21B, KLHL27, LRATD1, SS18L1, RGS3, ZNF689, BBS12, ZNF439, PLK2, TRIM32, FAM171B, C11orf24, FHIP1B, TNFRSF21, MAPK4, SMAD4, WDR90, PGAP2, LHFPL2, ENTPD5, FBXW5, PIK3IP1, MCTP2, ABCA1, KLHL13, INPP5K, NOTCH2, PDE8A, SERPINA1, ADAMTS3, RASA3, CENPQ, KDELR2, GPR176, ECE2, ANO10, ZNF778, PLBD1, PTX3, PHF11, RFC4, RNASEL, STAT6, USP24, LAMC2, ADGRA3, WWC1, PARP11, AGXT, FN1, IQCE, DNAJC24, SZT2, ZNF416, TMEM100, STARD3NL, DKK4, IL24, HEATR1, OLFML2B, FCHO2, ECM1, RNF130, RELB, OAS3, DCDC2, TMEM138, TMEM139, NOTCH1, LARP4, TXNRD2, WNT5A, ABCC4, RECQL, MDN1, DHX8, TUBGCP3, ROR1, ANXA4, SCRN3, MAFG, RHOBTB2, MX2, ETV1, CCL20, KCNMB4, LMAN1, PLPP2, TMEM200A, MPG, RRAGB, TCEAL2, TMEM171, ZFP30, SNX12, TP53I13, ME2, SLC38A9, ALDH18A1, PXMP4, MBTPS1, CLCF1, ERP44, XXYLT1, MAP3K7, MVP, FLT1, GCNT1, MVD, ITPR2, SNX7, THBS2, ARMC2, PKD2, SYNJ2BP, RETSAT, MAP3K20, VPS18, MBD6, MTURN, CAPG, WSCD1, NUAK1, DSP, BTN3A3, CALHM2, MAL, GM2A, SCAF4, TMOD1, E2F7, CSTF1, MDM2, CPM, GBP3, TMEM179B, PEG10, ZFYVE27, OGDHL, SACS, DENND4B, BDNF, AMPD3, TACSTD2, QKI, PAN2, TRMU, MALT1, STON1, PLXNB1, SP110, ZNF300, SDC3, MAN2B1, NRCAM, COL1A1, INHBA, SLC7A2, LIMD2, SCG5, B3GLCT, CRABP1, TUBB2B, PLTP, TSEN54, KLHDC8B, ELK1, SELENOP, ITPKB, PPARGC1B, CD44, SERPINH1, GFRA1, COL4A1, CLDN6, GPR137B, DEPDC7, ME1, PRSS12, PLEKHA4, SEPSECS, RCN3, PGM2, RPA1, RNF135, GMEB1, SPX, ZMYM2, SLC35E3, GPCPD1, FBXO4, KRAS, DLC1, C12orf75, INTS2, RASL11B, PLAAT4, UCHL1, HACE1, ITGB4, PARD6A, RNASEH2B, HFE, MCRS1, POLG, EPS15, AGTRAP, SCUBE3, ARC, FLRT3, NCOA6, MYBPC2, FRMD3, ZSCAN31, NMB, VMP1, IL32, ZNF287, P3H2, MRPL37, CCN1, RNF121, CORO1B, BTAF1, CHMP1A, APOL1, KREMEN1, NELL2, SLC40A1, IFT56, LYPD6B, ENPP4, CCDC71, GORASP2, SLC39A10, CIMAP3, ARHGEF12, NEDD4, DPF3, FLII, IFT80, SKAP2, PPIH, MBP, RHCG, CTSZ, CD109, ITGAV, PRKCB, SH3TC1, SPDL1, SLC35G2, SEC23IP, SH3GL1, MANEA, TENM3, PNMA2, C1R, ICA1L, SLC9A7, H2AC25, SOWAHA, VPS36, ZNF221, CDKL5, NARS2, SWAP70, APOE, ZMIZ1, LRRC34, OAZ3, SLC30A4, ZNF641, CNST, AMDHD1, CYP39A1, WDR53, IRAK4, TMEM42, STMN2, FUCA1, RAB36, PLIN2, OAS2, ZNF649, RUNX1T1, SLC66A2, RAP1GAP2, COLGALT1, IL17RA, RNF185, ITGB2, LACC1, ZNF605, FAM174A, NEB, MBD4, RNPEP, ATP1B1, PON2, PLPP4, OCIAD2, LDLRAP1, DAPL1, BBIP1, ZBTB5, PARP4, AGPAT2, SLC25A19, ZNF107, ZBTB47, ATG12, SNX16, CERS4, ANAPC13, RAB17, EXTL3, SORL1, CSKMT, CPVL, ZBTB43, ZNF660, FUT8, FAM114A2, MRM3, RABGGTA, BMP1, SLC17A5, SYT13, NUDCD1, APLF, SEMA4C, RWDD2A, TNIP2, MISO1, EGR2, KCNT2, RALGPS2, OR51E1, KLF7, KDSR, CD83, MYO1D, MARVELD1, CTSH, ITGA5, STK39, HSD17B7, STMP1, ZNF529, HLX, HERC6, MGAT3, CIB1, DCAF7, PDIA5, CCDC14, TOLLIP, NRDE2, CARD16, ESYT2, ABL2, ZNF703, UTY, LIMS1, ARFGAP2, RABEPK, TRAF7, SLC8A3, APOL6, ADRB1, ORC3, VSIG10, FBN1, NT5DC3, GPRASP2, IGFBP7, EPSTI1, MGAT4B, AGA, PCSK7, DGLUCY, SLC26A4, BAMBI, TSPAN2, PAK1, B4GALT4, KDELR1, PAPSS2, TGIF2, SASS6, FILIP1L, NSL1, FAS, DSTYK, XAF1, PKP2, SLC44A1, ZNF880, FKTN, MDFIC, PGR, F2RL1, JAG1, TGFB1I1, OASL, TULP3, CLIC6, MCCC1, ERG, CASP4, TCP11L1, ENC1, PISD, AAR2, EPHX4, LPGAT1, TBC1D13, LPCAT2, PXDN, DCC, SRD5A3, SH3BP5L, SRGN, USP25, ALKBH4, PLAU, TPST2, CUTC, EGLN3, THY1, HSD17B11, ZNF408, LSMEM1, MTPAP, TUB, ANXA8L1, TMEM44, ALK, FAM131A, COL16A1, ARMH4, PHF5A, CDC42EP1, PANK1, TEFM, CASP6, CPXM1, FAM220A, OSCP1, ZEB2, PPIC, CSF3, CES2, GLIS1, STX12, BIN1, DDX28, DTYMK, TTLL1, ATL2, NID1, LRIG2, SELENBP1, ZCCHC24, SPAG4, MAX, PPP3CC, ST6GALNAC4, PDGFD, KDM5B, POGLUT3, PLCG1, SGSH, PTHLH, SCLT1, ARRDC1, MACROH2A2, F5, FGF13, GMPPA, PEDS1, VANGL1, CCDC68, ODAPH, ARSD, SLC49A3, PIGV, C2CD2, COL4A2, TRADD, TBC1D9, PARP12, FBXO21, NLN, ZFAND6, RHBDF1, TRIM5, RIPK2, GBP2, ADARB1, FGF10, SLFN12, PLEK2, DPP3, COG7, TRIM4, PLA2G5, SORBS1, PDIK1L, MAP1LC3A, MCUB, RNF31, APCDD1L, SLC2A11, DIMT1, SIK1, EML5, FAP, EGR1, F3, RXYLT1, GNAQ, RHOG, TMEM51, YIPF3, ST3GAL4, WWC3, COQ2, PTGDS, CXCL5, GABPB2, WASHC5, TUBGCP6, KDM4A, IL4R, ST3GAL2, PLAC9, KLF10, MICAL1, CRABP2, GPD1L, LAMC1, DPY19L4, ITGB1BP1, DZIP3, ALDH1B1, TRANK1, KLHL24, RAD18, YIF1A, RAB27B, KIF13B, RAB31, TNFAIP2, CEP112, CDR2, PRTFDC1, DHCR7, C11orf96, C3, DOCK7, TBL1X, KLHL12, ZNF267, NOPCHAP1, L3MBTL3, CDKN2A, BST2, PTPN12, SPPL2A, PRELP, MPST, ZNF423, AUTS2, IFNAR2, GFPT1, EDA2R, FAM114A1, TIA1, F13A1, TRAM2, ARHGEF10L, MIOS, ARL6IP6, CSF1, TRAF3, ZNF334, PPP1R3E, SPINT1, SREBF2, KIF1B, SOD2, ZSCAN29, FRMPD1, GLMP, DCP2, TRIM59, UBQLN2, DTX2, ID4, ANK3, TNFRSF10B, C3orf70, CLBA1, ULK2, DNAI3, SIN3A, ECT2, PROS1, KCNJ2, PWP1, PSMD1, KITLG, RCN1, MALL, GRP, MED11, SOAT1, GCH1, ZDHHC24, C1QTNF7, H1-0, DHRSX, TMEM17, RPN1, TENM2, ZNF473, YIPF4, HSPB8, TMEM52B, SAMD5, LYN, LIG3, CLDN12, TMEM63B, ACSL4, FLVCR1, ZBTB24, TNFRSF11B, CHI3L2, ENTPD7, SLC75A1, BPNT1, ITFG2, FKBP7, SFRP1, GOLM2, TP53I11, ZNF24, NSG1, ACKR4, CASP8AP2, GALNT5, TAC1, RGCC, DAPK3, ETV4, KLHDC2, FOXN3, SNAI1, TGFBRAP1, SLC16A7, SLC49A4, FAM193B, MEDAG, ZMAT1, MCM6, ST6GALNAC2, DBR1, HECW2, DTX3L, SYT14, BOC, BHMT2, NMI, KIF2A, ARHGAP24, APBA3, SNAP47, GREB1L, TMEM161A, CYTL1, PVALB, THBD, NR3C1, IL1R1, MPZL2, IKBIP, REPS2, ABCC3, NACC2, NOL8, ZNF469, GNG2, CA2, ZNF671, CCDC157, FAR2, H2AX, SOCS2, ANXA3, TRAF1, ODR4, VPS13C, PTPN4, GADD45B, METAP1, RNF24, ADCY6, FJX1, NAA40, RNF144B
Column: cornea-45-196-s005.xlsx-compare_to_FECD_DEGs-DEGs_ICE

Genes (797): TNFAIP2, CRACDL, LINGO4, NNMT, MMAB, MET, CCDC170, CCK, DLK1, ISG15, FHOD3, C1orf21, ADORA3, HMOX2, SRGN, ART3, TBXAS1, ARHGAP44, MCOLN2, ACBD4, MCOLN3, TNFRSF21, THY1, TMOD1, CEND1, IL1B, COL3A1, OSBPL2, SYT13, H2AC20, CSF3R, IGFBP5, NMB, NUP210, SLC2A5, FNDC5, FOXF2, CST4, LIMA1, ST6GAL1, TMEM158, LAPTM5, GNG11, CCND1, POGLUT3, LY86, NIBAN1, ELAPOR2, PCP4, LTB, LUM, SUSD3, PKD2, CFB, CDK6, MARCKS, FPR1, OGDHL, SFRP1, IRAK3, CST1, TMEM74B, CDH23, IFNGR2, KCTD10, TMEM119, EDN1, IL20RA, NOX4, LMO2, ARHGEF16, DKK3, EPB41L3, CD68, FLNC, LIF, LAMP5, COL4A2, CPA4, MEGF6, CYTH4, ESM1, SLC25A18, C1QC, ALDH3A1, SLC7A7, GALNT15, PLEKHG1, AKR1B1, SEL1L3, HSD17B6, FNDC1, HBA2, VAMP5, MEF2C, MPP1, C1QB, PNCK, TPST1, WNK2, GOT1, ALOX5AP, HILPDA, PACSIN1, PEAR1, PHETA2, PDE4A, C11orf96, PCSK4, C1orf74, ODAPH, LYVE1, CPVL, FCER1G, AEBP1, SERPINE2, MS4A7, UBA7, FCER1A, CRABP1, TP53, COL1A1, NOL3, FBLN5, RLF, CDKN1B, CD53, DNAI7, SAMD14, NCKAP1L, GLB1L2, IGFBP4, SLC6A16, MYOM2, ADAP2, KRT80, ADRA2A, FAP, GLMP, GSTM3, PLEKHO2, GALNT1, ENO3, SLC7A5, ZFR2, ZNF467, ANXA3, ATP1B2, MAOA, KLF15, NDP, NDRG1, TNS3, C3, PLA2G4C, TMEM39A, SORCS3, HLA-DOA, KCNMA1, PLAU, S100A16, LYSMD2, ABCC4, CCDC183, ALG9, HCK, CAPN6, KRT7, SERTAD4, ABCC3, NEFH, UGCG, PMCH, SPAG6, TNC, SDIM1, MRPS25, GMFG, COL26A1, DIO2, P2RX7, ARHGAP15, ERRFI1, DEPTOR, C16orf86, TRAM2, GIMAP4, GRP, GNG2, SSH2, SLIT2, PCDH10, CA9, WFDC1, ANKRD1, EVA1C, PPP1R15A, CLEC4G, FBXL16, RNASE2, SCNN1A, HBEGF, ENC1, PRSS23, TGM1, MMP10, CH25H, IGSF5, LRRC32, TOB1, MGST2, TYROBP, GEM, KLF6, SYN2, C3orf70, AMDHD1, OLFML2B, CAPN12, CX3CR1, IL10RA, VCAN, SLC26A4, FGL2, TUBB6, SCNN1D, CST6, UGDH, ID1, PLEKHH2, WNT4, DYNLRB2, NR4A2, TACSTD2, TSPAN13, BAMBI, FBXL18, EPHB6, PALLD, MMP12, IL13RA2, SUSD2, MXRA5, EPOP, CD14, SRSF7, KDM3A, HLA-DMA, MAMDC2, ITGB2, APLP1, SLC2A12, ZBED2, ARHGAP22, ABHD14B, GBP3, LST1, FES, S100A8, PRR5L, F5, LAMP3, BSPRY, LAMC2, SDC4, PSTPIP2, EPHB1, CDH11, FJX1, PNMA2, PLAT, FGF11, RAC2, TLR7, FAM13B, ERICH6, CARD8, KCNMB1, CLEC5A, NREP, EMP3, TNFRSF11B, CALU, CTHRC1, CYP24A1, SH2B3, PTGER4, EPCIP, GNG12, REPS2, ARHGAP20, TUBB2B, SLCO2B1, PLS3, MFNG, BMP4, STING1, SLC9A5, WASF3, MACROD1, RAB32, DKK2, STAC2, RIN2, KRT81, ACTG2, ARMH4, PCSK1N, CCND2, SPARC, MICAL1, CD151, BMP3, PRSS8, UBR2, AMACR, MRGPRX3, LYZ, LANCL2, CD9, IMPA2, SCGB1D2, SOWAHA, GBP2, FBXO15, FOS, NPM2, PARVG, STEAP2, SYNJ2, SRPX, ECM2, IFITM1, LAYN, TUBA1A, C2CD2, LCN2, CFD, COL18A1, INAVA, GGH, MATN2, RASL10B, MEDAG, HLA-DQA1, C19orf33, TRIM46, PLAC9, LDHD, TSHR, LRRC17, CD44, STK35, VSIR, SLC25A27, RFTN1, COX4I2, BEND5, OLFML2A, NPHP4, CAVIN3, PDK1, AJAP1, RARRES2, PAMR1, ACADL, MAN1A1, CADM3, BHLHE40, ST8SIA5, ZYX, SOX4, PPFIA4, CKMT1B, ARHGAP9, PXDN, HSPB8, ATP6V1G2, LPAR5, HERC5, ACKR1, RNF144B, MTFP1, ASGR1, HMOX1, RMI1, C3AR1, LYN, FBXO2, SSH1, DRAM1, GPR65, OLR1, ANOS1, MCAM, PLAAT4, SNAI2, RNASE1, EFNB2, EMP1, UBD, CD74, SLC47A1, ARX, KAZALD1, PNMT, PTGS2, BHMT2, AKR1B10, NDUFB9, SERPINH1, DHDH, CHN2, CA10, KHDRBS3, CYCS, CDT1, RPRML, REEP6, KISS1R, MFAP4, RBP7, KDELR2, VENTX, CAMK2N1, PRR16, CYBB, IFI27, DCN, SCG2, KLF5, ARAP3, TMEM51, DDAH1, POSTN, SVEP1, RAB26, CORO1A, PARPBP, HLA-DQB1, MAOB, BTG2, IRF1, AKR1C2, RAB11FIP3, SPP1, RNF112, CLDND2, RIPOR2, VASN, SLC15A3, RGS2, APOC1, KRT13, CTSO, BST2, SCAI, MBOAT2, UQCRC1, PTGES, PELI2, MFAP5, PLBD1, VSIG2, TNFRSF1B, HBG1, PDE7B, JAG1, CD163, SCIN, GPC5, SLC4A7, BST1, RGS7, SLC1A3, ZBTB16, PFKFB4, SERTM1, CSF1R, CNTN3, CD164L2, LRRN3, FGD2, FILIP1L, EGR1, JPH4, SYK, PER1, DOCK8, NCOA5, COL6A1, TSPAN33, CLDN1, THBS2, IFT70A, HBG2, DOCK10, ACSF2, MTARC2, F2RL1, GPC3, RNASET2, DDIT4, PCDHB2, ATP4A, ILDR1, RYR3, BCL2L1, ETNPPL, IGFBP7, ZMYND15, CCNG2, ALDH1A2, CDKN2A, PROS1, TM4SF4, GATA2, MYOC, CCDC171, CXCL16, ALPK2, LOXL4, EGR2, SEZ6L2, PECAM1, SLC10A4, SRGAP1, CCL3L3, COL5A1, DLC1, ZG16B, BGN, NT5E, IRF8, HLA-DRB4, CLDN23, EPHA2, ATP8B4, CYBRD1, LZTS1, GBP1, PRKCH, RRAGD, C6orf52, HLA-DMB, SPOCK2, CLYBL, TMEM47, DKK4, FLRT2, GNA15, SOD3, DNER, GLIPR1, SHROOM3, ABCB1, SLC1A5, EPOR, KCNJ8, HOMER2, VCAM1, TAGLN, NRN1, VEGFA, SLC2A10, RASGRP3, YPEL4, NHERF1, KISS1, SERTAD1, TMEM132A, ODAD3, P3H2, LOX, CPAMD8, TRIB3, A2M, DUSP23, IGF1, TMSB10, TMEM114, C1QL1, TNFAIP1, HLA-DRA, HENMT1, DDX60L, MYOF, CLIC6, SNCA, SYTL4, HLA-DRB1, HLA-DPA1, ITGAM, THBD, IFNGR1, C22orf15, EFNA1, SLCO4A1, GRAMD1C, HAVCR2, RNASE6, C12orf75, SLC10A3, ANGPTL4, FOSB, OLFML3, TMEM100, RAI14, IL15, VIT, GIMAP8, NQO1, TRIB1, CD1D, BCKDHA, SBSPON, ACTA2, CCL8, FHL2, GPX8, ZDHHC12, ENPP5, SULF1, EXT1, IL11, PYCARD, CACNA2D3, ANXA1, ELOVL5, UBAC1, ITGA2, CYP1A2, ANKRD9, LY96, ENG, FCGR2A, ECRG4, GBP4, MARCHF4, HSF4, PLCB2, TMEM45A, PARP14, PLOD2, MCCC1, EMILIN2, MAST4, MROH2A, FOXN2, ALDOC, TFPI2, PPARGC1B, NOSTRIN, PLEK, MXD4, COQ2, HBB, SPRR1A, CDC42EP2, KRT24, S100A11, RGS1, DCDC2, USP46, PGR, RECK, CD86, EEF1A2, COL16A1, ALDH1L1, TIMP1, ENO2, APLN, TSPAN7, GASK1B, GRB10, PRAG1, WIF1, CCN4, FAM107B, RALGPS1, MT3, EGFL6, EPSTI1, PLTP, TRPM8, HAMP, UQCRC2, KLF2, MS4A6A, HES4, EGLN3, PTPRG, STAB1, GLIPR2, CCL2, FRZB, DACT3, SH3PXD2A, PAQR4, TMEM143, KCNK1, PLK5, FSTL3, CRIP1, LDB2, COL6A2, PGGHG, PAPSS2, PPP1R1B, RPS6KA5, TREM2, CDKN2B, BIN1, PLEK2, DCLK1, DGLUCY, DAAM1, LOC730098, SASH1, PKP2, MFGE8, VGLL3, TMEM216, PDK4, RGS7BP, TSPAN2, BMP6, SLC40A1, ANTXR1, CARD10, FRMPD1, STXBP5, FXYD5, LILRA2, FBXL8, TUBB3, VAMP1, RETREG1, GLDN, ST6GALNAC2, ITGA11, CCDC80, TNIP3, LPAR6, KIF1A, HELZ2, AVIL, EDN3, MX2, IFITM2, TPBG, CKB, OSBPL10, CCT6B, CEBPA, PFKFB3, TSPAN5, TRIT1, ERAP2, AIF1, S100A10, LYPD6B, EFEMP1, NR2F1, COL1A2, HCST, EDNRA, MAP1A, TNFRSF12A, CASP1, DOCK2, FRMD4A, HCLS1, TCEAL2, SAMD5, C5orf46, PLK2, TRIM22, TM6SF1, CD93, NABP1, RIPK3, CCN1, SPARCL1, TAGLN2, NDRG2, COL4A1, MATN3, NELL2, PDGFRL, MT1X, SERPINE1, BEX5, GPR183, NFKB1, ALDH1A3
Column: cornea-45-196-s005.xlsx-compare_to_FECD_DEGs-DEGs_FECD

Paper: PMC12753121 (part 2 of 3)
